Paper: PMC11964933
Gene lists read by software from the paper's tables and supplementary files (Rummagene). Names were converted to human gene symbols, whatever the organism studied; row order is not kept.

Column: 41557_2025_1745_MOESM3_ESM.xlsx-HEK293_MSR-gene_name
Genes (48): ALDH2 ARFGAP1 CAPZB CD63 CHORDC1 CIAPIN1 CKAP4 COX5B CYB5B DENR EIF5 FDX1 FUCA2 IGSF1 IRF2BP1 IRF2BP2 IRF2BPL LASP1 MATR3 MCM2 MGRN1 MIB1 MSR1 NDUFV1 NDUFV2 PARP1 PCYOX1 PDLIM1 PDLIM5 PITPNB PLPP1 PRDX6 RBM10 RNF181 RPN2 SCAMP3 SCARB1 SDHB SLC1A5 SLC25A20 SOD1 TFRC TRIM11 TTYH3 UBR7 USP11 ZPR1 ZYX

Column: 41557_2025_1745_MOESM3_ESM.xlsx-PACO17-gene_name
Genes (36): ALDH1A1 CDA CHORDC1 CIAPIN1 CSRP1 CUTA CYB5B DENR FUCA2 HNMT IRF2BP1 IRF2BP2 IRF2BPL LASP1 LCN2 LGMN MANBA MCM2 NDUFV2 PDLIM1 PDLIM5 PDLIM7 PLBD1 PTTG1IP PXN RBM10 RNF181 SCARB1 SDHB TTYH3 UPF1 USP11 ZDHHC20 ZHX2 ZPR1 ZYX

Column: 41557_2025_1745_MOESM6_ESM.xlsx-Fig_1c-gene_name
Genes (419): AARS1 ABCB7 ADPGK AHSA1 AKR1B1 AKR7A2 ALDH2 ALDH7A1 ALDOA ANXA11 ANXA2 ANXA5 ANXA6 ANXA7 AP1B1 API5 APRT ARFGAP1 ARG1 ARGLU1 ARHGDIA ARL6IP5 ATG3 ATP1A1 ATP1B3 ATP2A2 ATP5F1A ATP5F1B ATP5F1E ATP5PB ATP5PD ATP5PF ATP6V0A2 ATP6V1A ATXN10 AZGP1 B3GAT3 BAK1 BAX BCAP31 BCLAF1 BOLA2 BZW1 CALR CAND1 CANX CAPNS1 CAPZB CASP14 CCT2 CCT4 CCT5 CCT7 CCT8 CD63 CERS2 CFL1 CHCHD3 CHORDC1 CIAPIN1 CISD2 CKAP4 CKB CLCC1 CNN3 CNOT9 COG5 COG6 COG7 COPS3 COPS4 COPS5 COPS8 COX4I1 COX5A COX5B COX6B1 COXFA4 CS CSE1L CYB5A CYB5B CYB5R3 CYP51A1 CYRIB DAD1 DCD DDB1 DDOST DDRGK1 DDX39B DENR DHCR7 DNAJC11 DNAJC7 DSC1 DSG1 DSP DYNC1H1 ECI1 EEF1D EEF1E1 EEF1G EEF2 EIF3E EIF3H EIF3L EIF4A1 EIF5 EIF5A ENAH ENDOD1 ENO1 EPHX1 ERH ERP44 ETFDH FAM3C FDFT1 FDX1 FH FIS1 FKBP1A FLNA FUBP1 FUCA2 GALNT1 GALNT2 GANAB GAPDH GDI2 GHITM GLMN GLO1 GNG5 GPD2 GPI GPS1 GRPEL1 GSTP1 H4C1 HACD3 HCCS HINT1 HM13 HMOX1 HMOX2 HNRNPA1 HNRNPA2B1 HNRNPK HSD17B4 HSP90AA1 HSP90AB1 HSP90B1 HSPA4 HSPA5 HSPA8 HSPA9 HSPB1 HSPD1 HSPE1 HSPH1 IGSF1 IMMT IMPA1 IPO11 IPO4 IPO5 IPO7 IPO8 IPO9 IRF2BP1 IRF2BP2 IRF2BPL JUP KDSR KHSRP KIAA2013 KPLCE KPNA2 KPNB1 KPRP LANCL1 LASP1 LBR LDHA LDHB LGALS7 LMAN1 LRRC59 LTA4H LYZ MAPRE1 MATR3 MBOAT7 MCM2 MDH2 MGRN1 MIB1 MLEC MPST MSR1 MT-CO2 MTCH2 MTX1 MYL6 NAPA NASP NCDN NDUFS1 NDUFS8 NDUFV1 NDUFV2 NNT NPEPPS NPM1 NRAS NSDHL NUCLEOLIN NUDC NUP210 NUTF2 OAT OCIAD1 P4HB PA2G4 PAICS PAIP1 PARK7 PARP1 PCMT1 PCYOX1 PDCD10 PDCD6 PDCD6IP PDIA3 PDIA6 PDLIM1 PDLIM5 PEF1 PFDN1 PFDN2 PGAM1 PGK1 PGRMC1 PGRMC2 PHB1 PHB2 PIGT PITPNB PKM PLPP1 PLS3 PNP PPA1 PPAT PPIA PPP2CA PPP2R1A PPP3CA PRDX1 PRDX2 PRDX4 PRDX6 PRKCSH PSMA3 PSMA4 PSMA5 PSMB1 PSMB2 PSMB6 PSMD1 PSMD12 PSMD13 PSMD2 PSMD6 PSMD8 PSME1 PSME3 PTBP1 RAB10 RAB11B RAB14 RAB1A RAB1B RAB2A RAB35 RAB4A RAB5A RAB5C RAB6A RAB7A RAN RANBP1 RBM10 RBM12 RCN1 REEP5 RER1 RFT1 RHEB RHOA RNF181 RNPEP RPL11 RPLP2 RPN1 RPN2 RPS19 RPS28 RPS3 RPSA RTRAF RUVBL1 S100A8 S100A9 SCAMP1 SCAMP2 SCAMP3 SCAMP4 SCARB1 SCARB2 SDHB SEC22B SEC61A1 SERINC1 SET SF3B1 SF3B3 SGTA SH3GLB1 SHMT2 SIGMAR1 SLC16A1 SLC1A5 SLC25A20 SLC39A14 SLC3A2 SOAT1 SOD1 SRI SRSF3 SSB SSBP1 SSR4 ST13 STAG2 STIP1 STMN1 STOML2 STT3A STX12 SURF4 SYNGR1 SYNGR2 TAGLN2 TALDO1 TBCA TCP1 TFRC TGM3 THOP1 TIMCC TIMM13 TIMM8A TIMM8B TLN1 TM9SF2 TM9SF3 TM9SF4 TMED2 TMED4 TMED9 TMEM109 TMEM214 TMEM43 TMX1 TNPO1 TNPO2 TOMM40 TPI1 TRAP1 TRAPPC3 TRIM11 TTYH3 UBA1 UBR7 UCHL1 UQCRB UQCRH USP11 VAMP3 VAMP7 VAMP8 VAT1 VBP1 VCL VCP VDAC1 VDAC2 VDAC3 VKORC1 VMA21 WASHC5 WFS1 XPO1 XPO4 XPO5 XPO6 XPO7 XRCC5 YARS1 YWHAB YWHAE YWHAQ YWHAZ ZMPSTE24 ZPR1 ZYX

Column: 41557_2025_1745_MOESM6_ESM.xlsx-Fig_1e-gene_name
Genes (417): AARS1 ACADVL ACAT2 ACO2 ACTN1 ACTN4 ADH5 ADIRF ADK AGR2 AHCY AHNAK AHSA1 AKR1B10 ALDH1A1 ALDH1A3 ALDH2 ALDH3A1 ALDH3A2 ALDOA ALDOC ANXA1 ANXA10 ANXA11 ANXA2 ANXA3 ANXA4 ANXA5 ANXA7 APEH APMAP ARF4 ARG1 ARHGDIA ARHGDIB ARPC2 ASAH1 ASPH ATIC ATL3 ATP1A1 ATP5F1A ATP5F1B ATP5PB ATP6V1A AZGP1 BANF1 BAX BCAP31 BROX CAB39 CALM1 CALR CANX CAP1 CAPNS1 CAPZB CASP14 CAT CAV1 CCT2 CCT8 CDA CDC37 CDC42 CERS2 CFL1 CHCHD3 CHORDC1 CIAPIN1 CISD2 CLCC1 CLIC1 COTL1 COX4I1 COX5A CS CSE1L CSRP1 CSTB CTNNB1 CTSC CTSD CTSH CTTN CUTA CYB5B CYB5R3 CYP2S1 CYRIB DAD1 DCD DDB1 DDOST DDX39B DENR DHRS7 DHRS9 DPP3 DSC1 DSG1 DSP EEF1A2 EEF1D EEF1G EEF2 EIF3E EIF3K EIF4A1 ELOVL1 ENO1 EPHX1 ERH ERMP1 ERP44 EZR FAM3C FDFT1 FDX1 FGB FGG FH FLNA FLNB FTH1 FUBP1 FUCA2 G6PD GAA GALNT1 GALNT2 GALNT7 GANAB GDA GDI2 GDPD3 GFUS GHITM GLG1 GLO1 GLUD1 GPD2 GPI GPRC5A GSN GSTP1 H1-4 H1-5 H4C1 HADH HAL HBA1 HCCS HM13 HMGB1 HMGCL HMGCS1 HMOX2 HNMT HNRNPA1 HNRNPA2B1 HNRNPA3 HNRNPC HNRNPK HSD17B10 HSP90AA1 HSP90AB1 HSP90B1 HSPA4 HSPA5 HSPA8 HSPA9 HSPB1 HSPD1 HSPE1 HSPH1 IARS2 IDH1 IMMT IPO5 IPO7 IQGAP1 IRF2BP1 IRF2BP2 IRF2BPL ISCA2 ITGA6 ITGB1 JUP KHSRP KPRP LAP3 LASP1 LCN2 LDHA LGALS1 LGALS3 LGALS3BP LGMN LMAN1 LMNA LRRC59 LXN LYZ MANBA MAPK1 MAT2A MCM2 MDH1 MDH2 MLEC MT-CO2 MUC5AC MVP MYL6 MYOF NAGA NAPRT NASP NCEH1 NDUFS1 NDUFS8 NDUFV2 NIBAN2 NNT NPEPPS NPM1 NQO1 NSDHL NUCLEOLIN NUTF2 OAT OCLN OGDH P4HB PABPC1 PARK7 PCBP1 PCYOX1 PDCD6IP PDIA3 PDIA4 PDIA6 PDLIM1 PDLIM5 PDLIM7 PFDN1 PGAM1 PGD PGK1 PGRMC1 PHB1 PHB2 PITPNB PKM PLA2G15 PLBD1 PLD3 PLSCR1 PNP POR PPA1 PPA2 PPAT PPIA PPIB PRDX1 PRDX2 PRDX3 PRDX5 PRDX6 PSAP PSMA1 PSMA3 PSMA4 PSMA5 PSMA6 PSMA7 PSMB1 PSMB2 PSMB4 PSMB6 PSMD1 PSMD13 PSMD2 PSMD6 PSME1 PSME2 PSME3 PTBP1 PTTG1IP PXN PYGB RAB11B RAB14 RAB1A RAB1B RAB2A RAB5C RAB6A RAB7A RAC1 RACK1 RAN RAP1B RBBP4 RBM10 REEP5 REEP6 RFT1 RNF181 RNPEP RPL12 RPL22 RPL35A RPLP0 RPLP2 RPN1 RPN2 RPS13 RPS3 RPS3A RPS5 RPS7 RPSA RRAS S100A10 S100A11 S100A13 S100A14 S100A2 S100A4 S100A6 S100A7 S100A8 S100A9 S100P SCARB1 SCARB2 SCPEP1 SDHB SEC22B SERINC1 SERPINH1 SF3B1 SF3B3 SFN SFPQ SIGMAR1 SLC25A5 SLC2A1 SLC3A2 SQLE SRI SSBP1 STIP1 STT3A STT3B SYNCRIP SYNGR2 TAGLN2 TALDO1 TCP1 TFRC TIMM8B TKT TLN1 TM9SF2 TM9SF4 TMED2 TMED9 TMEM245 TMX1 TOMM40 TPI1 TPM1 TPM3 TPM4 TTYH3 TUBB TWF1 TXN TXNDC5 TXNRD1 UBA1 UBA6 UBR7 UGT1A6 UPF1 UQCRB UQCRFS1 USP11 VAT1 VCL VCP VDAC1 VDAC2 VDAC3 VKORC1 WFS1 XPO1 XPO7 XRCC5 XRCC6 YARS1 YWHAB YWHAE YWHAG YWHAH YWHAQ YWHAZ ZDHHC20 ZHX2 ZMPSTE24 ZNRD2 ZPR1 ZYX
